Paper: PMC6912026
Gene lists read by software from the paper's tables and supplementary files (Rummagene). Names were converted to human gene symbols, whatever the organism studied; row order is not kept.

Column: CAM4-8-7822.nxml--Gene_symbol
Caption: As described in materials and methods, the three #1 to #**3**  Fold changes of EMT‐related transcription factors expressionZEB1SNAI1SNAI2TWIST1ZEB2TWIST2
Genes (6): SNAI1, SNAI2, TWIST1, TWIST2, ZEB1, ZEB2
